Paper: PMC12003104
Source: Rummagene, which extracts columns of genes from supplementary tables. Genes are given as human symbols even where the study used another organism, and not in the table's order.

Column: fendo-16-1541809.nxml-Table_2-Copper-dependent_enzymes
Genes (7): CP, DNAH8, LOX, MCAT, RYR1, SOD1, SOD3
